Paper: PMC6015043
Source: Rummagene, which extracts columns of genes from supplementary tables. Genes are given as human symbols even where the study used another organism, and not in the table's order.

Column: 41426_2018_116_MOESM8_ESM.xlsx-Sheet1-Supplementary_Table_S1_RT-PCR_primers
Caption: qPCR using an ABI 7300 qPCR instrument (primer details are listed in Supplementary Table **S1**)  Supplementary Table S1
Genes (6): CCL3L1, CCL4, CXCL5, IFI44L, TLR7, TRIM22
